Paper: PMC8446481
Source: Rummagene, which extracts columns of genes from supplementary tables. Genes are given as human symbols even where the study used another organism, and not in the table's order.

Column: 13205_2021_Article_2985.nxml--Sequences_of_the_primer_pairs_used_for_qRT-PCR
Caption: Technologies, Wilmington, DE, USA. The synthesis of cDNA using a higher-capacity cDNA reverse transcription 3**2**  Primer sequencesTNF-aIL-6IL-1βIL-17COX-2iNOSRANKLOPG
Genes (6): TNF IL6 IL17A PTGS2 TNFSF11 TNFRSF11B
